Paper: PMC4591017
Source: Rummagene, which extracts columns of genes from supplementary tables. Genes are given as human symbols even where the study used another organism, and not in the table's order.

Column: pgen.1005495.s010.xlsx-S5-Unnamed_1
Caption: moderate to high fold changes (1.2–8.7) with the greater variation corresponding to non-coding RNAs (**S5 Table**)  Differentially expressed genes in the RNA-Seq analysis (FDR < 0.1).Genes in boldface were also tested by quantitative PCR (qPCR) and those in chromosome Y were excluded.(XLSX)  Click here for additional data file
Genes (57): TDRD15, P2RX5, GPR183, CAMK4, SEPTIN10, PLAAT3, SPSB2, SIT1, CARD9, IER3, ITGA3, PBX3, MYO1B, NETO1, CDCP1, POU2AF1, PDE4D, DUSP4, KCTD14, RIN3, TRPS1, MGAT5, HPCAL1, LOXL3, COCH, APP, CD276, AUTS2, GFPT1, ITPR2, PTGS1, NAMPT, CCDC74A, BCL11A, LMCD1, EPHB1, PNMA8A, C20orf204, PHTF1, STAG3, PDCD4, NEFH, ZNF793, CACNB2, PIK3R5, CD300LB, ITPR1, AKAP6, CD84, TUBB2B, BTBD2, CMKLR1, ZC3H12C, SLC25A23, GCNT3, FRMD4A, NCF2

Column: pgen.1005495.s012.xlsx-S7-Unnamed_2
Caption: was used in combination with primers in regions A and D outside the inversion (**S7 Table**)  Primers and probes used in this work.Primers were designed with the Primer3Plus program [88].(XLSX)  Click here for additional data file
Genes (12): CACNB2, NFATC1, POLR2F, ZNF257, NCF2, ACTB, BCL11A, GCNT3, CD300LB, CAMK4, PIK3R5, CD276
